Gene lists read by software from the paper's tables and supplementary files (Rummagene). Names were converted to human gene symbols, whatever the organism studied; row order is not kept.

Genes (35): AKR7A3, ALOX12, ARID5B, CSGALNACT1, DIP2C, DLX5, DPP6, DSC3, FUCA1, G0S2, GSDMD, GSTM5, HLA-B, HOXA3, LCLAT1, MACROD2, MAJIN, MCCC1, MLC1, MSX1, NKX2-5, NLRP1, OR2L13, PITX1, PIWIL2, PTGDR, RIPOR2, RNF19A, SLC2A14, TRIM39, TTC12, TTLL10, UBD, ZFP57, ZNF638
Column: CTM2-11-e596-s005.xlsx-Supplementary_Table_S4-Unnamed_1
Caption: differentially methylated regions (DMRs) were detected in T2D‐SAT and T2D‐VAT, respectively (Figure 2C; Table **S5**)  Supporting Information  Click here for additional data file

Genes (1293): ABCE1, ABCF2, ABHD13, ABHD14A, ABHD14B, ABHD4, ABI1, ABL2, ABRACL, ABTB1, ACACB, ACAD9, ACADS, ACCS, ACO2, ACOX2, ACSL4, ACSL5, ACTR1B, ACTR3, ADAM17, ADAM9, ADAMTS15, ADAMTS18, ADAMTS9, ADAT2, ADCY6, ADD1, ADGRA2, ADGRA3, ADIRF, ADISSP, ADRB3, ADSS2, AFF4, AFMID, AGO2, AGPAT2, AGPAT5, AHCYL1, AHDC1, AHI1, AIFM2, AKAP5, AKR7A2, AKT1S1, AKT2, ALDH1A3, ALDH1L1, ALDH2, ALDH6A1, ALDH7A1, ALDOA, ALG11, ALG2, ALKBH7, ALS2CL, AMD1, AMMECR1L, ANAPC11, ANAPC2, ANKLE2, ANKRD28, ANKZF1, ANTKMT, AP1S2, AP2A1, API5, ARAP2, AREL1, ARF6, ARFGAP2, ARHGAP29, ARHGAP35, ARHGDIG, ARHGEF17, ARHGEF40, ARHGEF5, ARHGEF7, ARL13B, ARL2, ARRDC2, ASCC3, ASNS, ASPNAT, ASS1, ASXL1, ATG16L1, ATG4D, ATG9A, ATOH8, ATP13A3, ATP1B3, ATP2B4, ATP5F1D, ATP5IF1, ATP5PF, ATP6V0A2, ATP6V0E2, ATP6V1B2, ATRAID, ATXN7, AXIN2, B3GNT2, B4GALT4, BABAM1, BAD, BAMBI, BAZ1A, BBS4, BCLAF1, BIRC6, BLOC1S1, BLOC1S2, BLTP3B, BMAL1, BMP2K, BMS1, BOK, BRAT1, BRD3OS, BRIX1, BSDC1, BTAF1, BTBD19, BTBD2, BZW2, C1GALT1, C1orf226, C1orf56, C3orf18, C3orf52, C6orf132, C8orf82, CAB39L, CAMK2G, CAMSAP2, CAPN1, CARD10, CASP3, CASTOR1, CAVIN2, CAVIN3, CBLB, CBX7, CBY1, CCDC102A, CCDC106, CCDC71L, CCDC88A, CCIN, CCL2, CCL20, CCL7, CCNJ, CCNT1, CCR1, CCRL2, CCSAP, CD180, CD200, CD274, CD300LB, CD44, CD55, CD81, CD86, CDAN1, CDC34, CDC50A, CDCP1, CDIPT, CDK17, CDKN1C, CDPF1, CDS2, CEACAM1, CEBPA, CEBPZ, CEMIP2, CEP170, CEP250, CEP68, CES4A, CFAP69, CFD, CHCHD10, CHD1, CHML, CHRNA10, CHST15, CHTF8, CITED2, CIZ1, CKB, CLCF1, CLEC14A, CLIP1, CLMN, CMBL, CMTM6, CNOT9, CNPPD1, CNST, CNTF, COPS7A, COQ5, COQ9, COX15, COX4I1, COX5B, COX7A1, CPTP, CRAT, CRELD1, CRISPLD2, CRY1, CSGALNACT2, CSNK1A1, CTDSP1, CTDSP2, CTF1, CTPS1, CTSB, CTSL, CUEDC1, CXCL1, CXCL5, CYC1, CYP1B1, CYSLTR2, CYYR1, CZIB, DAB2IP, DALRD3, DBF4, DBP, DBT, DCAF13, DCAKD, DCTN2, DDIT4, DDX18, DDX20, DDX21, DDX27, DDX31, DDX46, DENND4A, DERL2, DGCR2, DGCR6, DGCR6L, DGKA, DGKH, DHRS3, DHX15, DHX33, DHX9, DIMT1, DIRAS3, DKK1, DMPK, DMRTA1, DMTN, DNAJB11, DNAJB2, DNAJB9, DNAJC2, DNAJC27, DNAJC3, DNMBP, DNTTIP2, DOCK10, DOT1L, DPM3, DRAM1, DTYMK, DUSP6, DYRK1B, EAF1, ECD, ECH1, ECHDC2, ECHS1, ECI1, EFEMP2, EFNB2, EFS, EIF4A1, EIF4A3, EIF4E, EIF5A2, ELMOD3, ELOB, EMC1, EML4, ENTPD7, EPHX1, ERN1, ERO1A, ERVK3-1, ETFB, ETNK1, EVA1C, EVI5L, EXD2, EXOC7, EXOC8, EXOSC2, EXOSC9, EZH1, F2RL1, FAAH, FAHD2A, FAHD2B, FAM110C, FAM180A, FAM20A, FAM241A, FAM91A1, FAN1, FANCE, FAR1, FASN, FASTKD1, FASTKD2, FASTKD5, FBXO17, FBXO27, FBXO32, FBXO45, FBXO5, FBXW4, FBXW5, FDPS, FEM1B, FGF7, FGFRL1, FHL2, FJX1, FKBP8, FLVCR1, FLYWCH1, FNBP4, FNDC3A, FOSL1, FOXO4, FOXP4, FPR3, FUBP1, FXYD5, FYCO1, FZR1, G3BP1, GADD45G, GADD45GIP1, GALC, GALK1, GALNT1, GAMT, GAREM2, GART, GAS2L1, GAS2L3, GATA3, GATAD1, GATD3, GCDH, GEM, GFER, GFPT2, GIGYF1, GIMAP8, GIPC3, GJB2, GLIPR1, GLS, GNAS, GNL2, GNL3, GNL3L, GOSR1, GPATCH4, GPCPD1, GPER1, GPI, GPN3, GPR171, GPR183, GPR75, GPR84, GPR85, GPRC5C, GPS1, GPT, GPT2, GPX7, GSE1, GSKIP, GSTK1, GSTO1, GSTP1, GSTZ1, GTF3C4, GTPBP4, GYG2, GYS1, H1-10, H1-2, H1-4, HADH, HAGH, HAS1, HAS2, HAVCR2, HDAC11, HDAC2, HDAC5, HDGFL2, HEATR1, HECTD2, HECTD3, HEMK1, HEPACAM, HEXB, HGF, HID1, HIF1A, HIF3A, HIGD1B, HIGD2A, HINT2, HIVEP1, HIVEP2, HMGA1, HMGCL, HNRNPC, HNRNPH1, HNRNPR, HNRNPU, HOXA4, HOXA7, HOXB4, HOXB5, HOXB6, HOXB8, HOXB9, HRCT1, HRH1, HSD17B7, HSPA12B, HSPA13, HSPB1, HSPB7, HYCC1, IARS1, IBTK, ICAM1, ICE1, IER5, IFI16, IFNE, IFT27, IFT70A, IGSF8, IL10, IL1R1, IL1RAP, IL1RN, IL20, IL24, IL33R, IL4R, IL6, IL6R, INO80, INPP1, INPPL1, INSR, INTS13, IPO7, IPPK, IQCB1, IQGAP2, IRF2BP1, IRX6, ISG20L2, ITGA4, ITGB1BP1, IVD, IVNS1ABP, JADE2, JAG2, JMJD1C, KANK2, KANSL2, KAT14, KATNAL1, KBTBD8, KDM3B, KDM6B, KIAA1614, KLC4, KLF15, KLF5, KLHDC3, KLHDC8B, KLHL15, KLHL21, KRAS, KRT18, KRT7, KRT8, LAMA2, LAMB2, LAMC2, LAMTOR1, LARP4, LARP4B, LCMT2, LDHD, LETMD1, LGALS1, LGALS3, LGI4, LHFPL2, LIF, LIMS2, LINS1, LMO3, LONP2, LONRF2, LONRF3, LPCAT4, LRFN4, LRP3, LRP5, LRRC45, LRRC47, LRRC75B, LRRFIP2, LRSAM1, LSG1, LSS, LTBP3, LTV1, LYAR, LYSMD1, LZTS2, M6PR, MACROH2A1, MAF1, MAK16, MAL2, MALT1, MAN2A1, MAOB, MAP1LC3A, MAP2K4, MAP2K7, MAP3K7, MAP3K8, MAP4K4, MAP4K5, MAP7D1, MAPK13, MAPK1IP1L, MAPK3, MAPK6, MARS2, MAT2A, MAVS, MBTPS1, MCF2L, MCM7, MCMBP, MCTP2, MDFI, MDM2, MDN1, ME2, MED13, MED17, MED30, MEDAG, MELTF, MESD, MESP1, METTL1, METTL21A, METTL26, MEX3C, MFHAS1, MFSD2A, MGAT2, MGLL, MICOS13, MIMS1, MIOS, MIS12, MISP, MKI67, MLF1, MLLT1, MMP19, MOB1A, MOB2, MOSPD3, MPG, MPHOSPH10, MPI, MPST, MRPL10, MRPL28, MRPL32, MRPL41, MRPL43, MRPL55, MRPS26, MRPS33, MRPS34, MSANTD3, MSR1, MTARC1, MTARC2, MTFR1L, MTHFD1, MTMR4, MTMR6, MTMR9, MUC16, MXRA8, MYADM, MYG1, MYH10, MYH14, MYL12A, MYO1B, MYO1C, MYPOP, MZT2B, NAA15, NAA25, NAA38, NABP1, NAF1, NASP, NCBP1, NCBP2, NCEH1, NCKIPSD, NCOA7, NCR3LG1, NDFIP2, NDN, NDUFA2, NDUFA8, NDUFAF3, NDUFB10, NDUFB5, NDUFB7, NDUFS7, NDUFV1, NECAB3, NECAP1, NEU3, NFATC2, NFIX, NFKB1, NFKB2, NGDN, NHERF2, NICN1, NIFK, NIP7, NIPA2, NISCH, NKRF, NLK, NLRX1, NMB, NME3, NOA1, NOAZFP, NOC3L, NOCT, NOD1, NOL11, NOL3, NOL6, NOLC1, NOM1, NOP14, NOP2, NOP58, NOTCH1, NPIPB15, NPL, NPR1, NPRL2, NR2F6, NR4A3, NRAS, NSMAF, NSUN2, NSUN4, NUAK2, NUCLEOLIN, NUDT16L1, NUFIP1, NUFIP2, NUMA1, NUP107, NUP205, NUP54, NUP58, NUP98, NXPE3, OCEL1, ODR4, ORAI3, OSBPL5, OSMR, OTUD3, OTUD4, OTUD6B, OTULIN, OXA1L, OXLD1, P2RY11, PAK1IP1, PALM, PANK3, PAPPA, PAXBP1, PBX1, PCBD1, PCBP4, PCDH1, PCF11, PCNX4, PCSK7, PDCD11, PDE12, PDGFA, PDIA2, PDK2, PDPN, PDS5A, PDZD2, PEAR1, PEX39, PFKP, PFN2, PGAP1, PGLS, PGM2, PGPEP1, PHF7, PHLDA1, PHLDA2, PHYH, PHYHD1, PIGQ, PIK3R1, PIM1, PIN1, PIP5K1A, PITPNA, PKM, PKN3, PKNOX1, PLAC9, PLAUR, PLCG1, PLEKHB2, PLEKHF1, PLEKHH3, PLIN3, PLK3, PLSCR1, PMAIP1, PMM1, PMM2, PNO1, PNPLA2, PNPT1, POGK, POLL, POLR1B, POLR1C, POLR1E, POLR1F, POLR1G, POLR2B, POLR2E, POLR2L, POLRMT, POP1, PPAT, PPP1R15B, PPP1R1B, PPP1R26, PPP1R3D, PPP2CA, PPP2R5D, PPP4R1, PPP5C, PPRC1, PRCP, PRDM4, PRDX2, PRKCI, PRNP, PRP4K, PRPF38A, PRPF38B, PRPF39, PRPF4, PRPF40A, PRR12, PRRC2C, PSEN1, PSKH1, PSMA2, PSMG1, PSMG2, PTBP3, PTGER2, PTGR3, PTH1R, PTOV1, PTPN1, PTPN2, PTPN22, PTPRE, PTPRF, PTPRH, PTRH2, PTTG1IP, PUM3, PUS1, PUS3, PUS7, PVR, PWWP2B, PWWP3A, PYGO2, QSOX2, QTRT2, RAB27A, RAB32, RAB40C, RABGGTB, RABL6, RAC3, RAD23A, RAMAC, RAMP2, RANBP2, RANBP3, RANGRF, RAP2B, RAPGEF3, RARRES2, RASA2, RASGRP2, RBM12, RBM25, RBM39, RBM7, RBMS2, RC3H1, RDH10, RECQL5, REL, RELB, REV3L, RFNG, RFXANK, RGP1, RGS11, RGS16, RGS4, RHBDF1, RHOD, RIOK1, RIOK2, RLIM, RMND5B, RNF138, RNF168, RNF19B, RNF2, RNF227, RNF24, RPA1, RPAP1, RPF2, RPL17, RPL22L1, RPLP2, RPRD2, RPS10, RPS6KA3, RPUSD3, RRAS, RRM2B, RRN3, RRP1, RRP12, RRP15, RSPRY1, RTL8C, RUFY3, RUSC2, RUSF1, RWDD2A, RXRA, S100A6, SACK1G, SACS, SAMM50, SART3, SCAND1, SDC4, SDE2, SDHA, SDS, SEC11C, SEC23B, SEC24D, SECISBP2, SEH1L, SELENOI, SEMA4A, SEMA4F, SEMA6C, SENP5, SENP6, SEPHS1, SEPTIN6, SERP1, SERPINB2, SERPINB8, SERPINB9, SERTAD2, SETX, SF3A2, SF3A3, SFPQ, SFSWAP, SGK1, SGMS2, SGTB, SH2B1, SH2B3, SHARPIN, SHISA3, SHISA4, SIGIRR, SIK3, SINHCAF, SIPA1L2, SIRT2, SIRT3, SIVA1, SIX5, SLC11A2, SLC12A4, SLC19A1, SLC20A1, SLC25A11, SLC25A23, SLC25A32, SLC25A34, SLC25A42, SLC25A44, SLC25A6, SLC27A1, SLC2A4RG, SLC30A7, SLC35F5, SLC36A4, SLC37A3, SLC39A8, SLC41A2, SLC43A1, SLC48A1, SLC4A7, SLC7A1, SLC7A10, SLC7A2, SLC9B2, SLFN11, SLK, SLTM, SMAD6, SMARCC2, SMARCD2, SMC5, SMG1, SMIM13, SMIM7, SMS, SNAI2, SNAPC1, SNRPD1, SNTA1, SNX33, SOAT1, SOCS4, SOCS6, SOD3, SOWAHC, SOX13, SPAG5, SPAG9, SPCS3, SPR, SPRED1, SPRTN, SPSB3, SPTAN1, SPTSSA, SPTY2D1, SREK1, SRFBP1, SRGAP1, SRP19, SRP54, SRP72, SRPK1, SRR, SRSF1, SRSF10, SRSF6, SRSF7, SSNA1, ST3GAL1, STAT5A, STAT5B, STEAP1, STEAP2, STK10, STK11, STK25, STK38L, STUB1, STX4, SUN2, SYDE1, SYNCRIP, SYNJ2, SYT4, TAB1, TACC2, TAF1A, TAF2, TAF6, TAF8, TASOR2, TBC1D2, TBC1D20, TBC1D22B, TBC1D24, TBC1D9B, TBK1, TBKBP1, TBXA2R, TCERG1, TCTA, TDG, TEF, TEX10, TFAP2C, TFRC, TGFBI, TGFBR1, THAP3, THEM6, THRA, THUMPD2, TIGAR, TIMM9, TIMP1, TIPRL, TK2, TLCD3A, TLE1, TM2D2, TM7SF2, TMED5, TMED7, TMEM109, TMEM129, TMEM134, TMEM143, TMEM158, TMEM165, TMEM18, TMEM200B, TMEM203, TMEM204, TMEM243, TMEM250, TMEM256, TMEM33, TMEM39A, TMEM87A, TMEM87B, TMEM9B, TMF1, TMOD3, TMSB4X, TNFRSF10A, TNFRSF12A, TNFRSF21, TNFSF12, TNFSF14, TNRC18, TNS1, TNS2, TOMM34, TOMM5, TOP2A, TP53BP2, TP53I13, TP53RK, TPM3, TPMT, TPP2, TRAF3IP2, TRAF4, TRARG1, TREX1, TRIM41, TRIM65, TRMT10C, TRMT13, TRMT2B, TRMT6, TRNT1, TRPT1, TSC2, TSC22D3, TSC22D4, TSR1, TST, TTC19, TTC38, TTL, TUBA1C, TUBG2, TUT7, TXN2, TYRO3, TYSND1, TYW5, UAP1, UBA6, UBC, UBE2J1, UBE4B, UBL4A, UBXN6, UCK1, UFM1, UGCG, UGDH, ULK1, UNC119, UNC45A, UNG, UNKL, UQCRC1, URB1, URB2, USHBP1, USP12, USP19, USP2, USP3, USP32, USP38, USPL1, UTP11, UTP14A, UTP15, UTP18, UTP20, UTP25, UTP3, UTP6, VAPA, VCAM1, VCPKMT, VEGFB, VPS39, WAPL, WASF2, WBP2, WDFY1, WDR12, WDR3, WDR36, WDR37, WDR43, WDR75, WDR81, WDSUB1, WDTC1, WIPI2, WSB1, WTAP, WWC1, XPO5, XRCC3, XRN2, XTBD1, XYLT2, YBX2, YME1L1, YPEL3, YTHDC2, YTHDF2, YTHDF3, ZBED4, ZBTB21, ZBTB35, ZBTB4, ZBTB43, ZBTB49, ZC3H7B, ZCCHC8, ZCWPW1, ZDBF2, ZDHHC1, ZDHHC4, ZDHHC8, ZER1, ZFPL1, ZFTRAF1, ZFYVE21, ZNF121, ZNF140, ZNF146, ZNF154, ZNF155, ZNF195, ZNF200, ZNF202, ZNF219, ZNF222, ZNF263, ZNF267, ZNF274, ZNF35, ZNF358, ZNF362, ZNF366, ZNF37A, ZNF451, ZNF460, ZNF473, ZNF511, ZNF529, ZNF550, ZNF551, ZNF562, ZNF567, ZNF57, ZNF580, ZNF583, ZNF584, ZNF587B, ZNF597, ZNF614, ZNF655, ZNF688, ZNF70, ZNF703, ZNF749, ZNF768, ZNF800, ZNF814, ZNF830, ZNF841, ZNG1B, ZPR1, ZSWIM6, ZUP1
Column: CTM2-11-e596-s006.xlsx-Sheet1-Unnamed_1
Caption: a few differentially expressed genes (DEGs) in T2D, particularly in T2D‐SAT (Figure 1A; Table **S4**)  Supporting Information  Click here for additional data file

Genes (153): ACACB, ADAMTS1, ADAMTS5, AKR7A3, ALDH1L2, ALOX12, AOC2, APBB1IP, APCDD1, ARHGAP19, ARID3A, ARID5B, ARNT, ART4, ASPA, ATF4, ATF7, BHLHE22, BHLHE40, BHLHE41, BMAL1, CNR1, COL5A1, CSGALNACT1, DDR2, DEFB132, DIP2C, DLX5, DMRTA1, DNAJC13, DPP6, DSC3, EGR1, EGR3, ELF1, EPG5, EPHB6, ERF, FAM167B, FBN1, FBXO38, FOXC2, FOXJ2, FOXK1, FOXL1, FOXP1, FUCA1, G0S2, GSDMD, GSTM5, HLA-B, HOXA10, HOXA2, HOXA3, HOXA4, HOXA7, HOXB3, HOXB4, HOXB6, HOXB7, HOXB9, HOXC10, HOXD8, HOXD9, HSD11B1, HSPB7, IL16, IL33R, IRF9, ITGA7, JAGN1, KLF15, LCLAT1, MACROD2, MAF, MAJIN, MAP4K3, MCCC1, MEIS3, MEOX2, MESP1, METRNL, MIEN1, MLC1, MLX, MME, MSX1, MT2A, MTSS2, MYL12A, NADK, NFE2L1, NFIL3, NFKB2, NKX2-5, NLRP1, NPY1R, NPY5R, NR3C1, NRCAM, OR2L13, PITX1, PIWIL2, PRDM1, PRRT4, PRRX1, PTGDR, PTPRU, PYGL, RAB27A, RANBP3L, RASSF4, RIPOR2, RNF19A, SLC2A14, SOX13, SOX7, SPI1, SREBF1, SREBF2, STX7, SYPL2, TCEA1, TCF21, TCF7L2, TEAD1, TEAD4, TEF, TFAP2C, TFCP2, TFEB, THRSP, TLR4, TMEM144, TNFAIP8, TRIM39, TTC12, TTLL10, TTPAL, UBD, USF1, USP24, VCAN, VEGFC, WIPI1, WNT5A, ZBTB14, ZBTB20, ZBTB7B, ZFP57, ZHX3, ZNF106, ZNF638
Column: CTM2-11-e596-s007.xlsx-Supplementary_Table_S6-Supplementary_Table_S6_161_markers_validated_by_external_databases
Caption: Supporting Information  Click here for additional data file

Paper: PMC8684766
